Source: Rummagene, which extracts columns of genes from supplementary tables. Genes are given as human symbols even where the study used another organism, and not in the table's order.

Genes (7): C3, C5, C9, C7, C2, C4A, C6
Column: SC-OLF-D6SC04213A-s001.pdf-20-Label; SC-OLF-D6SC04213A-s001.pdf-40-Unnamed_0; SC-017-D6SC04213A-s001.pdf-20-Label; SC-017-D6SC04213A-s001.pdf-40-Unnamed_0

Paper: PMC13596466
